Paper: PMC5454076
Gene lists read by software from the paper's tables and supplementary files (Rummagene). Names were converted to human gene symbols, whatever the organism studied; row order is not kept.

Column: fmicb-08-00985.nxml--TgRP
Caption: tachyzoite. Six ribosomal proteins had higher expression level in cysts compared with oocyst (Table **1**)  Expression analysis of Toxoplasma gondii ribosomal proteins (TgRP)L10AL11L12L13L13AL14L15L17L18L18AL19L21L22L23L23AL24L26L27L27AL28L29L30L31L32L34L35L35AL36L37L37AL38L39L40L41L44SAP0P1P2
Genes (21): RPS20 RPL10 RPS19 RPS5 RPL7A RPS16 RPS23 RPS27A RPS24 FAU RPS17 RPS3A RPS27 RPS21 RPS29 RPS25 RPS13 RPS18 RPS28 RPS26 RPS15

Column: fmicb-08-00985.nxml--TgRP_1
Genes (25): RPL34 RPL26 RPL27 RPL28 RPL37A RPL18A RPL24 RPL32 RPL10A RPL41 RPL18 RPL23A RPL29 RPL21 RPL27A RPL22 RPL37 RPL35 RPL14 RPL38 RPL36 UBA52 RPL39 RPL23 RPL35A
